Paper: PMC12102797
Source: Rummagene, which extracts columns of genes from supplementary tables. Genes are given as human symbols even where the study used another organism, and not in the table's order.

Column: 12879_2025_11119_MOESM2_ESM.xlsx-S1-Differentially_expressed_proteins_DEPs_in_discovery_cohort_BALF
Genes (93): PGLYRP1, TMEM126A, PARK7, TGFBI, SLPI, H1-5, STOM, PLD3, CALR, SRSF3, ATP2B2, RAP1B, CLU, PRG2, CAPZA1, TPI1, PRB3, CD63, FGA, FKBP1A, TPM3, HBA1, RETN, HBD, LCN2, RRAD, HPRT1, GSR, HSPA8, PRB4, PRTN3, ANPEP, KRT5, CAMP, ARHGDIB, UBE2V1, GLRX, CPPED1, STEAP4, S100A4, RNH1, PRR4, GRIPAP1, GDI2, KLK1, S100P, APCS, CRP, GDI1, PRH1, PPIB, HSPE1, CTSH, CAPZA2, HLA-A, ITIH4, ACTC1, MYADM, GC, TXNDC17, UBE2D3, SFTPA1, H2BC12, CA2, LPO, TMED7, ITIH2, CSTA, SOD2, MACROH2A1, GPNMB, PTK2B, TXN, S100A12, CD5L, YWHAE, CACNA1G, PLS3, APOD, AZU1, BPIFA2, SAMD9, FTL, ARPC2, SOD1, STMN1, FABP4, PSMA4, CFL1, CA6, CTSG, STIP1, CALM1

Column: 12879_2025_11119_MOESM2_ESM.xlsx-S8-Differentially_expressed_proteins_DEPs_in_validation_cohort_BALF
Genes (143): PRTN3, S100P, GSTA1, ACTN1, SNRPD3, TALDO1, KRT6A, LDHB, KRT5, MNDA, COTL1, FTL, PTPRJ, HSPA8, FAH, H2BC12, S100A8, CAPZB, CALR, CSTA, FCAR, GLRX, RAP1A, GDI2, GDI1, APCS, APMAP, APEX1, SERPINB1, TXNDC17, CST3, ITIH4, LCN2, FLNA, GNS, CYBA, DDTL, PIAS4, ANXA3, HPRT1, GSR, PSMA4, FKBP1A, TGFBI, RHOA, TPM3, MYL6, ANXA6, VAT1, MDH1, S100A2, CD44, PPIB, ATP2B2, APOD, C6orf58, SERPINB6, GALNT4, CTSG, STMN1, ALDH1A1, ACTC1, CUTA, PSMB9, CACNA1G, ITGAM, RNASE2, TMED7, TXN, PSMA3, PSMA5, PGD, C3, CHI3L1, ALDH3A1, HLA-A, OLFM4, SFTPA1, GPNMB, CAT, MMP9, PSMB1, PGLYRP1, PRB4, LMNB1, NAMPT, ICAM1, RAP1B, PRB3, GCA, PSMB4, CD63, S100A4, H2AC13, TMEM126A, NCSTN, ENO1, RPS9, SUMO3, ALDH3B1, GC, CPNE3, CAPZA1, HMGN2, PSMA1, CAPZA2, CEACAM5, CAMP, AZU1, ARHGDIB, CORO1A, CLU, BST1, MCTS1, RAB11A, ARF3, PLD3, PLBD1, SOD2, GGH, MYH9, MPO, TPI1, CD53, CAPN1, SERPINB10, NME1-NME2, CTSH, S100A12, BPI, RETN, PLTP, UBE2D3, SERPINA3, CEACAM1, STOM, PSMA7, ALOX15, ATP1B1, MUC1, HMGB2, CPPED1, CRP

Column: 12879_2025_11119_MOESM2_ESM.xlsx-S9-Differentially_expressed_proteins_DEPs_in_discovery_cohort_serum
Genes (10): TMED7, GP1BA, ELANE, SAA2, CRP, SAA1, C1QA, CA1, HBD, TF
